Paper: PMC11329761
Gene lists read by software from the paper's tables and supplementary files (Rummagene). Names were converted to human gene symbols, whatever the organism studied; row order is not kept.

Column: 41439_2024_289_MOESM2_ESM.pdf-34-Mother
Genes (6): ASAH1, CTSG, GC, NTS, TEAD1, TG
